Paper: PMC4534322
Source: Rummagene, which extracts columns of genes from supplementary tables. Genes are given as human symbols even where the study used another organism, and not in the table's order.

Column: v1.xml-Table_1-Product_oftarget_gene
Genes (16): ADAM8 CCL17 CCL2 CCL5 CNP CXCL10 CYBB GAPDH HMOX1 IL13 IL4 IL6 MAG MBP MMP3 SOX10
